Gene lists read by software from the paper's tables and supplementary files (Rummagene). Names were converted to human gene symbols, whatever the organism studied; row order is not kept.

Genes (11): HEATR6 TP53 MXRA5 GRIN2B DST COL6A3 HCN1 DCHS2 RYR2 GAK PCLO
Column: 41698_2024_569_MOESM2_ESM.pdf-0-6q22_1

Genes (26): EPPK1 USP33 DUOXA1 ERBB3 USP13 ZNF394 SLK NPNT MAP4K4 TP53 SIGLEC1 USP17L2 MYH7 KANK1 PCLO RHOT1 NUP214 TARS1 FLT4 EGFR GLE1 TTC3 PWP2 CDC27 PPFIBP2 SLC67A2
Column: 41698_2024_569_MOESM2_ESM.pdf-2-17q24_2_P7_T2

Genes (76): SCGB1D2 PCDH7 TMEM229A FBXL18 NCAPG2 STAT2 AOC1 FKBP15 HLTF XIRP2 SULT6B1 TOR2A KIFAP3 ADGRV1 LSMEM2 METTL2B DNAH11 HEPACAM2 NEB PIP4K2A EBLN1 RBP3 EIF3B EPHB1 MAP3K19 HIVEP2 GRM3 MAGI1 DNAJC6 SEC24D IKZF1 OTOGL SP8 HCN1 FIGNL1 MACF1 ADH1B ZFHX4 SRGAP1 PLG OR1L8 RTP1 MAGEF1 FBXL14 GLYATL1B ZZZ3 ALMS1 SPEF2 FHIP1A ERC2 GAK ADCY8 SUSD4 NEGR1 SEMA3E DAAM2 SPATC1 ST6GAL2 ZNF608 LRRC4C RUNX1T1 ANK2 NOL9 GUSB C1orf167 LMNB1 SETD1B SCN2A LRRN2 WHR1 MATCAP2 UMPS BMS1 OR8H1 ZNF707 PCDHA6
Column: 41698_2024_569_MOESM2_ESM.pdf-193-Hugo_Symbol

Genes (77): GPATCH8 SH3PXD2B CPO TMEM150B ZSCAN5B PNPLA6 WDR87 MC5R FFAR3 LY6G6F SERPINA9 RNF135 PTPRN2 AIFM1 EML6 KIF6 SON HFM1 ZNF425 ASPM TAAR6 GPRC6A GUCY2D NINL TP53 COL4A1 CPT1C CCDC154 ELOA2 MPP1 MYH8 SPEN CNTNAP4 NRIP3 MTMR11 ZNF726 TRMT2A MUC12 PGGHG GLI3 JAK3 DDR2 USH2A TMEM196 ZNF592 SERPINA5 SLC5A1 ABCC4 PRG4 ABCA12 CYFIP2 C4orf54 AIRE ASB2 SFMBT2 SERPINB3 CFI SPART FER1L5 SEPTIN9 RYR3 ANK2 C16orf46 AGO4 SIGLEC10 CTU2 PCDHB4 ADGRL2 PCDH17 DLG3 SLC7A4 THSD4 OR2T34 ACTN4 PRKCB POFUT2 DCHS2
Column: 41698_2024_569_MOESM2_ESM.pdf-194-NUP58

Genes (77): LDB2 UNC119 ANK2 FAT3 SLC22A25 ATP8A2 UNC80 XIRP1 PEG3 OR4D1 ZNF768 PDZK1 KLHL17 ZNF735 SPESP1 HSD17B1 RILPL1 INTS11 TMEM87A PHETA1 ERC1 RD3 JMJD4 MITF TLR6 EDEM1 ARMC10 GABRB1 TRPS1 PARP4 HEATR6 SACS MEGF6 ECPAS MTCL2 COL6A6 NPR1 RYR2 NTAN1 GLI1 BRAP CHAF1B TENT5D CTNNB1 PIEZO2 MOV10L1 TMEM132E ANKRD60 ZNF100 ATP13A5 FAM25A ADPRH GDPD2 GPX5 NELFCD GOLGA8K ZIM2 MORC2 LAMA4 SSC5D RPE65 PLSCR4 PRPF39 KRTAP5-9 DLG2 PRRT1 CCDC8 SPACA6 GRM1 OR5M10 NLRP12 PIWIL3 SHOC1 GATA1 BARX2 GLYATL1 WDR64
Column: 41698_2024_569_MOESM2_ESM.pdf-195-LRRC4C

Genes (78): ZNF513 ARMCX2 ASAP2 IL20RB GRM3 GSC TP53 ZMYM4 LRATD1 PRAMEF11 EFCAB6 ZNF703 SUCO PLK5 CHAMP1 EYA2 CTRL DCAF8L1 AKAP17A NAA40 KIRREL1 TPK1 USP34 CBLN1 NPAS3 C10orf90 VPS13B RBM39 MXRA5 EMSY FBXW7 SORCS3 CELF2 DYRK1B UTY ZNF316 GRIN3A GPHRB TLR3 HLA-A PRKD3 DGCR6 KCNC2 MC3R IDUA KRT7 SIX4 SYT8 EEF1AKMT4-ECE2 CWC22 OXSM ZNF423 LEFTY1 RNASEL TTN EPHA3 UTP14C OXR1 SHH ZNF711 CHEK1 SULF2 ELMO3 CASZ1 NEFM PARVG FNBP1L KCNH6 ACTL9 PSD4 SLC4A2 TEX10 NOTCH1 LMTK1 NRN1 MCTP2 RGS12 EFR3B
Column: 41698_2024_569_MOESM2_ESM.pdf-196-BCL11A

Genes (77): SOCS6 PRX MSH4 SI VWC2 RSAD2 COL24A1 GALNS WASHC2A ZNF671 PRXL2B TSHZ3 VWA5B1 GRAMD1B OR2M5 PLA2G6 RPE65 BRCA2 MFN2 PSG7 PIK3R5 MFSD6 KCNU1 CORO7 FIGNL2 EPB41L3 USP11 EYA3 CEP295 HOOK3 RFX3 LRRC37A3 CHD1L ASTN1 POTEF ANGPTL4 EGFR CD177 H2AC8 CCDC88C BRI3 CBLC CDC27 GLRB ARL13B TENM4 FBXL16 JAG1 ZDHHC23 TSPAN18 PSMA2 SCAND3 ODAD3 PCDHA13 TRIM66 FARP1 CSMD2 OLFM3 KCNT2 NFATC1 CABP1 CFAP46 EPHX1 RGSL1 ATAD3B SHE IFI16 ARID1A CACNA1G ITPR1 CCNL2 LRTM3 PTPRU IL22 PNMA6E ZNF813 KMT2A
Column: 41698_2024_569_MOESM2_ESM.pdf-197-DISP1

Genes (77): SPATA31F1 SMYD2 MYO7B FAM131B ALX4 DSP CUL1 COL22A1 DNAH5 CRMP1 ICE1 OR2L8 RREB1 KIAA0232 BTAF1 NOBOX MYL1 ARPC1A CCDC149 PRICKLE2 PKHD1L1 KMT2C ARAP3 TNXB WNK2 CYLC2 XKR5 SAMD3 RYR2 WASHC2C MADD GPR37L1 IGF2R CALN1 WFS1 RUNX1T1 GIMAP1 NLRP3 ADCY8 DENND2A SLC2A9 RGPD4 TRPM5 PXDN PKD2L1 TRIML2 OR2T3 MECOM MPPED2 ADGRF4 HCN1 LETM1 LRRC15 PHF21A ARFGEF1 SMYD1 KCNB2 STRIP2 OR4C15 CDH6 GIMAP2 IPO9 CCKBR DOCK1 CNBD1 GDF10 FREM1 FHL2 LRRTM3 MMP16 ABCA13 KIF5B DSE PDE1C RAPGEF4 DNAH11 KIT
Column: 41698_2024_569_MOESM2_ESM.pdf-198-LAD1

Genes (75): KIF1A ISX PRAMEF2 CT47B1 ARHGAP32 FAM187B FBF1 NBPF4 MED13 KCNA5 TATDN2 CNGA2 CFAP74 SLC2A7 CCDC85A CKAP2L WNK1 ADGRE5 ATP8B3 MC1R RPRD2 ABCG8 OR8H3 BICD1 COL6A3 CYP26B1 PKNOX2 C8A RYR3 SEH1L ESYT1 SMG8 ERO1B TNRC6C CLEC9A CORO2B RASGRF1 NRXN1 TMEM132D DPP10 SLC32A1 MTR TBKBP1 XIRP2 EIF2D PIWIL1 NAV3 OR5K2 OTOF MYO9A PSMG2 PLCB4 GABRA5 TP53 VRK3 BRD7 POGLUT2 NOS2 SLFN14 SH3RF3 ADAM33 RSPO4 PRKCG HDIP1 CUX2 DNAH9 MYH11 AP4E1 NKAIN1 PGAP6 TRHDE OR2T7 AQP8 PSG1 OTOP3
Column: 41698_2024_569_MOESM2_ESM.pdf-199-OR5L1

Genes (77): GRID2IP ADCY2 RBP3 PAK2 TRIM49C PCDH7 TAAR5 ADAM19 ESPL1 H4C5 SLC8A3 TG WDFY3 RP1L1 TACC2 MRGPRF NUDCD1 SDK1 LOXL1 GEMIN5 MAP3K9 SLCO5A1 SLITRK5 TAF1L ITGAX OR10G9 OR51F1 OR8I2 SYT9 PHETA1 FAM114A1 HOXA1 SUPT3H FOXD4 RIMS2 ADAMTS15 PHRF1 RADIL TP53 PCDHA7 HAS2 CLSTN2 RAB11FIP1 OMP NIN POMT2 LZTS1 DCDC1 GPR158 ADAMTS16 MROH6 UROC1 OTOG SYT13 COL28A1 NUP205 PCDHB7 ZEB1 ZFHX4 ZNF365 PHYHIP COL12A1 LGR5 TTLL11 OAS1 GJD2 GABRA4 LTK ADAMTS17 GDF10 ST8SIA2 COL1A2 CHST2 SLC22A11 CRACD KDM5A SERPINA12
Column: 41698_2024_569_MOESM2_ESM.pdf-200-CD200R1

Genes (75): SPATA20 SLC14A2 PTPRT GPR26 EZHIP OTOGL BAHCC1 BMP7 IGSF1 GRIN2B COL3A1 CNTN1 TPTE LPA CCDC88B MYRF CSMD3 CRLF1 RGS9 LHX8 CD300LG VCL PLPP7 OR5L1 CPA5 CCN5 EDEM3 NES KRT78 APOB CD300LB OR2T6 CARMIL1 GAK MSANTD1 CA8 MYO18B UPB1 LHX2 EP300 DDC TDRD15 STK11 CEBPB ARHGEF9 SACS NCOA7 BMP8B PARD3 GTF2I FOXI3 HMCN2 OR6A2 EPN3 ADAM33 PCDH15 CKMT2 SCN4A P4HB LKAAEAR1 RPS6KA2 FITM2 FAAH PON2 PSEN2 TRIM41 MARCHF6 MYH7B NR3C2 TACR3 FAM135B RPE65 NPHS1 PCDHGA11 NECTIN3
Column: 41698_2024_569_MOESM2_ESM.pdf-201-KRT16

Genes (76): CYP2D7 NEB SLC35G4 ACTG2 KCNK2 AKAP6 RCSD1 RAD51D P4HTM KCNAB2 PRR5 HAO1 P3H1 AMER3 ACSM5 GNA11 CCT6A NDUFAB1 CADM3 OR2M2 NTNG1 TDRD15 CYP27C1 CACNA1E TPSD1 OR14I1 OR2AJ1 AGBL1 THOC2 OR2T3 CTTNBP2NL GPR45 CFHR2 BAHCC1 PRKCZ NECTIN4 RYR2 FAM181A JMJD4 IFT172 ANKRD24 DNAAF4 OR2M3 USP17L7 NBPF1 RIMBP2 CDH7 SULT1C3 KCND3 KPRP SPHKAP OR1C1 VPS41 ERICH3 CD8B POTEE NID1 MAD2L2 IPO13 RESP18 RO60 ZNF687 LACTB SYT11 BCAR3 OR13G1 ROCK1 CTRC KCNH1 TRIM58 LRRC7 CAPN8 FAM178B ACAN MYO7B POTEF
Column: 41698_2024_569_MOESM2_ESM.pdf-202-SEL1L

Genes (77): CTNND2 ARPP21 DST LAMA2 PAK2 FERD3L MPIG6B COL11A2 GPR15 PLK2 CCDC125 OTOP1 PIK3CG SP140 CALCRL EFHB PTPRZ1 DZIP1L SLC6A18 PCLO GABRB1 PCDHB12 GRIK2 PRIM2 RAB33B TADA2B BMPER LRRC66 EEFSEC TRIM42 CDHR2 RBM28 ALKBH4 ABCC10 LIMK1 ZP3 FOXK1 ABCB5 MAD1L1 IFT54 LRRC15 IFRD1 ILDR1 FBXL7 SPINK2 GPR6 TERT HECW1 FLNC PCSK1 H2AC16 GRM4 GFRA3 SH3TC1 KYNU MLPH DNER GRIP2 FIGN IGF2BP3 RIMS1 MMS22L KALRN UGT1A9 COL6A3 PCDHGA6 KY TGFBR2 GPR78 SIRT5 ERMARD WNT7A TLR10 HK3 SP4 SAMD9 CRACD
Column: 41698_2024_569_MOESM2_ESM.pdf-203-LRP1B

Genes (76): CACNA1B LRP4 PREX2 NUTM2B PTPRO HOXC13 ENG ARAP1 GANAB OR2F2 GRIN2B HCAR2 ZNF282 OR4S2 TUBGCP2 OR9Q2 OR51E2 KCNH3 ZNF408 SLC15A4 ATF7IP HGSNAT XKR4 GOLGA3 TRPS1 CHCHD7 GIMAP1 PRKDC IZUMO3 ST18 MRGPRF DDX54 ANKRD18B RIMS2 PCNX3 LRRC18 ANAPC5 VIRMA KCNMA1 SNTG1 IQSEC3 CRISPLD1 TMPO SLC30A8 SBSPON THAP12 OAS1 KLC2 SCRIB ZFTA CUBN TYSND1 RP1 TMTC1 SLCO2B1 OPRK1 SLC4A2 CCN4 ULK1 HIP1R MYO7A WNK2 ZFHX4 TUBA3C TRIM32 CYP7A1 CNTNAP3 PXDNL HMCN2 SLC4A8 ZFPM2 ZNF862 VPS13B RET STAU2 GRM5
Column: 41698_2024_569_MOESM2_ESM.pdf-204-EXOC4

Genes (74): UNC45B GCDH HNRNPUL1 FCGBP BICRA APBA2 CDH7 TRPV2 CD209 KPTN DUS3L DSC1 CDH20 LONP2 TMEM94 LMNB2 ATF5 ZNF236 MEIOC SPPL2B COL5A3 KLHL1 CEACAM20 TBC1D24 KIF2B HOXB9 ELOA2 ACTG1 KLK4 MRO MDGA2 PRSS57 KCNH6 TECR JDP2 SLC13A2 SPATA22 MMP2 PTOV1 CD300LB OR4K13 SPTBN4 NDN CARS2 ZNF112 PRR35 SHANK1 KDM6B TVP23B COG8 ZNF541 TP53 MUC16 SCG5 KCNJ12 IFT140 NETO1 BRCA1 ARHGEF15 HPR NFATC1 MYH4 ITGAX KRT33B SETBP1 SMCHD1 CATSPERD ST8SIA5 ACTC1 FGF21 LOXHD1 ZNF536 KRTAP3-3 HELZ
Column: 41698_2024_569_MOESM2_ESM.pdf-205-THSD1

Genes (78): CPEB2 CASS4 TMC4 PCDHB5 GSPT2 GPATCH2 EDN3 C9 SPEF2 PCDHA9 ZBTB46 PTH2R FLVCR1 PHF20 PABPC1L TTLL8 SPRED2 RIPOR3 SLC24A3 EPRS1 ATP8B2 REG1B LRRC66 ZNF677 FYTTD1 NLRP12 F8 TPO BEND4 SLC6A11 FER1L5 CXorf66 CFAP61 KRTAP19-8 FMR1NB MYT1 BMP7 DEFB118 BRCC3 CROCC ABCA12 CBS XIRP2 MAP1B KCNA10 TDRKH TAF1B FCMR SASH3 LILRB2 DSP ARHGAP40 OTUD4 GPAT2 POM121L2 NLRP2 ZNF581 C4orf54 PRR23A EFCAB6 EDA2R TRIM63 ATP1A4 DYNC1LI1 MNDA LGR6 PCARE CTNND2 DIDO1 HLCS MARCHF1 NLRP11 MXRA5 BMP6 EVX2 SI FIGN TEX13D
Column: 41698_2024_569_MOESM2_ESM.pdf-206-SIGLECL1

Genes (77): STAT3 GPR142 OR4N2 DSCAM SLITRK3 CNTN3 OR5B3 TIMP3 MYO18B SDK2 BCO1 CDKN2A PKHD1L1 OR51L1 GRHL2 C5orf52 SLC30A2 GABRG1 DNAH9 SYT8 PLIN2 CCDC175 PTX4 SKP2 CDH8 HHIPL2 THAP4 STK11IP NCF2 MUC5AC PFKFB3 OSBPL3 SERPINA11 ZBTB11 PEAR1 RADIL ZNF628 LRRC7 DYSF SLC17A8 EPN2 ANAPC4 FAM135B AQR SYNCRIP ACSF3 SALL3 HYDIN FAM53A FASLG MYH10 TRIP12 OR5B2 FREM3 SPON1 FREM1 LUZP2 AOAH P2RY1 CYSLTR1 MGAM2 TRPA1 TYK2 EYS IL9R ZNF593 MAGI2 GPS2 DPP6 PRSS16 MEAK7 BOD1L1 GABRG2 BRAF TPX2 PRRT1 FER1L5
Column: 41698_2024_569_MOESM2_ESM.pdf-207-DNAH8

Genes (77): HGF SLIT2 HSPA4 GPR39 SURF6 LCE2B HYAL3 ANGPTL7 RELCH ARRB1 GAK ZNF831 CDH5 KCNJ4 NPBWR2 MAN2B2 EBF2 TAF1A NLRP9 VPS13B GNA14 OR4Q3 LIPE DNAH5 ALG10B MATCAP2 LARS2 OR4N2 ZSWIM5 MYO15A RAP2B GC HMCN1 RGS22 RNF4 RERE DGKQ LRRIQ1 RALGAPA2 TFCP2L1 INTS2 MBD5 C1orf116 CDH22 KCNK9 MGAM2 OR14J1 POTEF GOLGA8S LPAR4 SDSL PRR18 CNTROB FLNC OR2M3 COL11A1 TBX22 ZNF800 KLF13 RNASE9 UNC45A GCSAML AJAP1 CEMIP LRP5 SNRPN SLC67A2 SETD1A CALM2 PSD4 NAB1 C8orf74 TBR1 HOXD4 TAF5L RELN ARHGEF10L
Column: 41698_2024_569_MOESM2_ESM.pdf-208-CCDC86

Genes (74): KANK1 DNAJB6 PWP2 ECM2 DKK2 GLIS3 CACNA1C MSR1 NEMF CYP4F12 NBEAL1 RBFOX1 CSNK1G1 LMO7 NRG1 KIF18A NRIP2 NTRK1 TRPM1 KIFC2 KBTBD13 CHRNB4 CLEC4C RYR3 RALGAPA2 FRMPD1 GYS2 SECISBP2L NLRP14 OR51I2 GOLGA8R PARP10 DLD GLYAT JAK2 YLPM1 NCOR1 MRC2 KMT2B SIGLEC1 ZNF394 ABTB3 SPTA1 DES SETBP1 OR8H3 TMCC3 DPEP1 ZNF777 MTNAP1 CRACD RB1CC1 FAM227A ACBD7 CACNA1G SORCS1 DIP2B FAM107B PLEKHA7 KCNQ2 LMNTD1 RNFT2 OR52N2 NIBAN1 TP53 LTN1 NPBWR2 HMOX1 HECW1 FCSK GSC CPD FAM47A HCN1
Column: 41698_2024_569_MOESM2_ESM.pdf-209-CYP11B1

Genes (78): SLITRK2 COL6A1 CD40 SCN5A SLC67A2 COL9A1 NPNT OR8B4 TRPM8 LRP1B DENND4B USP13 IPO9 POU5F1B BTBD9 RYR2 SRSF7 TUBA3C TAPT1 HOXD3 DNAI3 GOLGA2 ARL1 DAZAP1 PTPRT PHF20L1 MTR EPB42 CYLC1 CASP10 GGCX PATJ UGP2 LMNA FEN1 RAB2A FUT6 TANGO6 MYH2 BLTP2 OR2A4 STMN1 MICAL2 PRSS3 TTN SRRM1 MICAL3 EHMT1 FTMT CEP104 STK11 BLTP1 FIP1L1 ARHGDIB DCP1A MYH7 TENM3 MIX23 USP43 TNRC6C NFATC1 WDR4 TNN KIF1B ZNF335 PRUNE1 MUC2 CSRNP3 DRC11 PRDX1 EFCAB8 AGXT2 NLRP10 AHCTF1 USP17L2 ANK1 PXDN NETO1
Column: 41698_2024_569_MOESM2_ESM.pdf-210-HCFC1R1

Genes (76): TNRC6B ALPK2 APTX AFG3L2 EXOSC5 MORC3 RSPRY1 MAGI3 HEY1 LIG1 RHOT1 PPARA KNTC1 NRF1 ATP6V1E1 CSF2RA PCLO KIF13B HSBP1 TYW1 NEDD1 MTPAP NDE1 ZMYM4 SWAP70 VPS52 PWP2 PAPOLG ABCB1 DDX4 PAPPA2 INTS9 NUP214 PAX6 FREM1 SMOC2 STOX2 SLK KCNQ2 GRIK2 ARHGEF12 PDE6A SKA3 FNBP4 ACSL5 EZH1 ERBB3 DTNBP1 C2CD3 PWP1 DHTKD1 ARIH1 IGSF23 NFKB2 RTTN RNF17 TMEM126B NBEA PAPSS2 EFR3A GPR21 MYCBP2 ABCD3 NPEPPS OTOGL SEC23B TULP3 ABCC5 PSMB5 COMMD7 TMC2 NF1 TMPRSS15 ST8SIA3 TMSB4X SPAG9
Column: 41698_2024_569_MOESM2_ESM.pdf-211-PJA2

Genes (76): MNT SUCLG1 GIGYF2 LNX2 CCDC192 CRISP1 HIGD2B ATP13A4 KIFC1 NEIL3 TFAP2B JAKMIP1 SMC3 FANCD2 SLC13A1 FSCN3 NEDD4L PELI1 KIT SLC67A2 GLE1 COQ6 PITPNC1 PNCK COL17A1 ERI3 TRAPPC9 LDAF1 UMODL1 PUS10 ABCB4 HBP1 AOPEP TNRC6B WNK1 EAPP PRDX1 CACNA2D3 PPFIBP2 RNF213 GCC2 UBR2 CNGA1 PCDHGA9 ICA1 ACVR1 FOXP2 BEX5 CYP2F1 ATG16L1 TARS1 TRRAP TTC3 FLT4 MTPAP BTAF1 SLC25A13 PSMD3 NLK STRIP1 TNN TNC ANTXR1 TSN BLTP3A PRKCI ACTL6A PJA2 TSNAX SIGLEC1 SCN1A TPX2 POU6F2 OR1L3 HIVEP1 SLC35B1
Column: 41698_2024_569_MOESM2_ESM.pdf-212-ANGEL2

Genes (75): XIRP2 NUP214 ZNF362 MYH7 UBXN8 LRGUK EPPK1 RAD17 MGST2 PDCL3 TMEM80 NPNT PTPRG BLTP1 ZDHHC23 NFU1 FLT4 TRIM73 AHCYL2 NSMAF RFX1 CNKSR3 VIPAS39 ASB4 AK7 CCDC141 ADGRG2 ERBB3 SDCCAG8 TEP1 CASK EFR3A RNF14 PRODH2 KNOP1 ZDHHC13 CYLC2 SPZ1 BMPR2 PABPC1 KDM6B LAPTM4B ADGRB3 MUCL3 HSPH1 CLSTN3 TRIO USP48 PDS5B NCAM1 CCDC9 PALS2 MFSD11 DUOXA1 FNBP1L TTC3 CHCHD5 POLM PRPF6 C2CD5 ABLIM1 GRID1 BEX5 FAF2 SLC12A9 THBS2 CHD6 TTYH3 PCM1 GALNT8 PPFIBP2 TRIM5 SYNM MUC19 RHOT1
Column: 41698_2024_569_MOESM2_ESM.pdf-213-ZNF277

Genes (76): ERBB2 OSBPL3 CDC5L H2AC6 STRN IL17RD EGFR OR5T1 CEP126 LRP1B DTX1 CYP17A1 F8 AGMO USP42 CTTNBP2 CNGA2 ZFAT CELSR2 ACOT11 PPIL6 ACTB EPB41L5 NBAS MTFR2 OR9A2 DMXL1 CNPY1 ZNF813 CD1B TP53 GON4L RYR2 CEP350 NFAT5 TRIM58 OR2T11 NSMCE2 CLSPN UNC5CL ZFAND3 GRM8 PRKRA BLTP1 KIAA0825 USP33 NOTCH4 SLC6A20 ADGRB3 SAMD9 MYH8 REG1A DNAJC10 GTPBP3 SLU7 GRIA3 FUCA1 GALNT2 GLE1 PRMT3 ST3GAL6 TMEM151A GDI2 MTOR PLEK2 DENND1B CALCRL RFX5 CD109 RAB20 ARID1A MDGA1 HTR1D SLC30A10 ZNF671 LRTM1
Column: 41698_2024_569_MOESM2_ESM.pdf-214-PWP2

Genes (77): IL27 CACNA1A FOXS1 GPR12 ADGRB1 SAMD9L SCAF4 VEGFB PTPRT RNF31 TMPRSS15 KIR3DL2 CPXM2 CCDC59 AK3 RIMS2 TNNI3K GSDMB ATP13A1 THSD7B RAG1 GABRA4 TLN2 CLIP2 NXF2B N4BP3 PGBD3 TFAP2B SPANXD ZNF180 LILRA1 PAGE1 MEX3C NFATC2IP CLUL1 LAMA3 CHST6 HERC2 CSMD1 SPATA31C2 RERG HCN1 AIM2 MCM10 PTGS2 RGS7BP AMHR2 TP53 DACH1 OR2G2 SDK1 PLCB1 ATP7B FKBP15 OR51S1 SKIDA1 ETV3L OR8J3 RGSL1 PKD1L1 CSMD3 PIP5K1C ARHGEF28 NYAP1 ZFP57 ADAMTS3 CMTR2 COPS3 MAGEL2 CCDC74A ATP6V0D2 TRPC6 GOLGA3 FPR3 TRPS1 PWP1 ALDH9A1
Column: 41698_2024_569_MOESM2_ESM.pdf-215-ELFN1

Genes (78): PLBD2 ASPM ERBB3 SEC24B CLVS2 HIRA PUM2 CACHD1 CDKAL1 MDN1 MACF1 GON4L GBP5 DCDC2 PLB1 MYT1L UGT1A3 THBS2 ZNF804B NOA1 RARB CEP170 CPNE8 DOCK10 PLCH1 CAP1 MEAF6 RNF123 FHAD1 CACNA2D1 MYRIP ORC1 FASTKD3 SLC8A1 COL6A3 BOC MFSD1 ATP13A4 ST6GALNAC3 CSGALNACT1 ZFYVE9 S1PR3 MAP3K5 NEUROD1 TRPM6 MAPT BLK FBH1 ENTPD8 FLNB ANKRD44 CDH11 SRD5A2 ADH1B CNBD2 OSBPL3 TRIM46 CLPS TEX47 TMEM242 POTEH CDH10 CD1E GSN SCN1A DCHS2 MUC3A C2orf92 KCTD8 TREM2 RANBP2 DEFB110 KIF1A LGR5 ADGRV1 SPATA31C1 TINAG ICAM5
Column: 41698_2024_569_MOESM2_ESM.pdf-216-TDRD15

Genes (76): PHKB FREM2 PPARGC1A GRIA2 TMX2 DNTT TBX3 AOX1 CCP110 HCK ADGRG7 FAM186B INTS13 AKAP6 NAV3 COL6A1 KLHL10 FYB1 PIK3CB SH3GL3 MUC16 EFCAB5 LRRC7 MBL2 NPIPB15 SVIL FAM170B FSIP2 SULT1B1 KLK1 DYNC2H1 AGGF1 DTHD1 CT45A1 TACO1 CSMD2 GNPTAB FER1L6 OR4S1 ADAM2 TTN CSMD1 NUDC MPPED1 CNTN1 ADAMTS20 SYF2 DDX1 FXYD4 NLRP10 PCDHA2 PRDM1 TRIM7 TEDC1 AURKA FZD7 COL11A1 ZNF831 CNKSR1 BICC1 ST8SIA5 PCDHB5 ALG11 OTOP3 ZNF200 USP32 ANKS1B MUC19 KIF4B PCDHGA6 CYFIP1 GIGYF2 PZP MTUS2 DYSF MPL
Column: 41698_2024_569_MOESM2_ESM.pdf-217-RNF208

Genes (76): ARL11 FLRT2 TRIM64B MED23 SYT3 ALS2 PRR4 ARMC5 HS3ST3A1 KCND3 CEP192 KLK15 USP31 TRERF1 MALRD1 MACF1 MANBA TTLL12 CHD7 ADCY5 PLA2R1 RFT1 OR5AN1 COL3A1 GALNT6 DDX10 RASGEF1C LOXHD1 SIPA1L1 SLCO2B1 SAA2 PTCHD3 CLASP1 GJD2 CT45A9 ST6GALNAC3 NOD2 SEMA3A FPR1 SMOC2 DHX29 SUN5 MS4A14 OR2T8 ARHGEF12 PSD4 TMEM132B SALL4 CENPQ AGPS CSPG4 TEX13A PHF7 ANTXRL MYH4 OR10G4 KIF2B PCDHGB4 PCLO SDK2 HEATR6 CER1 PP2D1 MDGA2 KHDRBS2 TTBK1 TTC24 OR5AS1 MYO15A ANPEP ESR1 SMCHD1 DBF4B ZNF263 RNF145 TMEM43
Column: 41698_2024_569_MOESM2_ESM.pdf-218-LGR4

Genes (78): COL4A1 EIF3E RELN POFUT4 KCNT1 BAIAP2 USP13 AHSG CHAF1A TOPBP1 EPOR SCD5 BLTP1 GPR158 TTC17 PPARGC1A NECTIN2 HHLA1 ATP13A4 UGT3A1 MYH9 SACS PHKA1 BTBD7 NOL6 ABI3BP WDR97 IRX6 ALKBH2 GRM1 MXRA5 SFPQ APOB ZSWIM7 C1orf54 CUL9 CACHD1 ELF2 NPY5R USP17L22 MED13 SSRP1 MAF MMP26 PINK1 PDE4DIP NCOR1 ZPBP ZBTB39 GRIA4 GPN1 INPP5B CTSZ MGA BIRC6 STN1 ZAP70 ATAD1 ETFDH PHC3 TOMM70 ANTXR1 MBD1 TULP4 RIT2 MSH3 TTC3 ZBBX SLC32A1 ASIC4 TASP1 SKOR2 TMEM45B PSMD1 ADORA3 CRIM1 LPAR6 OR10A2
Column: 41698_2024_569_MOESM2_ESM.pdf-219-CEP192

Genes (78): PLCG2 BAG6 TBX19 IMPDH2 POLR2J3 PLPP3 LIX1L LMTK3 EPRS1 GNAQ BAZ2A AGPS HNRNPH1 PCNX2 ARID1B CTNNB1 AURKB VARS2 TNPO1 TRPM6 NFKBIZ ANO6 RPP21 OLFM1 ENTREP3 STRN MKRN2 IFIT1 PMS2 AIG1 SEC62 NAPA IGF2R PPIC EIF4E1B CELSR3 RINL DUOXA1 EPHA2 LMTK2 MSH2 FCGR2A DRAM1 ARHGAP15 RTN4RL1 NACA UTRN GPNMB RSF1 GALNT10 HERC1 OPRM1 DHX9 PREX1 MTHFR DNAH1 SENP2 RORC MAP4K4 MOGS SIRAL2 AP5Z1 C2orf68 KAT7 YEATS2 ARAP3 MBD1 SULF1 WDFY4 PRPSAP1 COX15 KRT18 PNN PSMA1 SCN9A TTC28 FRAS1 ABCC1
Column: 41698_2024_569_MOESM2_ESM.pdf-220-SIPA1L1

Genes (77): SYNE2 RUNX2 SDF2L1 XAGE3 ALDH7A1 CDC42BPG MRPL39 CSDE1 EIF2S1 LCE2B USP33 CCNE2 CARNS1 FLNC ARHGAP19 SERPINB9 PAK5 VTCN1 LIMA1 HECTD4 RNF112 MIER2 PCLO EYS MYOM1 CHCT1 EFR3B MUC19 PKNOX1 OGA PRDM8 ANKS3 KANK1 C8A BFSP1 PAX6 PSG1 ALDH1L2 EIF3A ARPC3 PIEZO2 PPP1R13L NEFM ZNF385A DERL2 UTRN ACSS2 CNOT12 URI1 TNXB NLGN4X SUPT6H DST TET2 PTGS1 TUT1 ZC3H10 HSD17B1 LRRC58 FTL HSPA2 MMP3 RPS6KL1 NUP58 SOX13 TRIP12 KDM2B MYCBP KIFC3 NLRP14 NUP210 SPATA13 SRGAP1 MAPK7 ELOVL4 COL12A1 RNF168
Column: 41698_2024_569_MOESM2_ESM.pdf-221-KCNJ11

Genes (75): NF1 ITK ZC3H14 KLHDC3 ERC1 LRRC37A NSD3 GOLGA8H FMNL1 ITIH2 GGT1 MTHFD1 MEIS2 SYNPO2L PCNX2 OR1S2 MGAT5 RLIM ANKRD17 YOD1 LRRIQ1 GOLGB1 STIL POGZ ISOC2 CCDC158 OR2M3 BAZ2B SLC25A38 GRIN2B OR10R2 UNC79 CPAP TRMT10B MACF1 SPEF2 ANKH USP17L2 ESPN ACAN EP400 KCTD9 PPP1R21 ABCA6 FLNB PLXNB1 PABPC3 KSR1 CCDC63 FUOM UBAP2 SLC30A5 C7 PLEKHB2 CELA3A KRT31 KRTAP10-7 EIF2B4 PYCR1 COL9A3 ITGA4 ADH4 DCLK2 PMS2 TINAGL1 NOX4 AGT OR7A17 ZAN CHST6 FXR1 SYNJ1 C1QTNF1 TRIP11 MYH7
Column: 41698_2024_569_MOESM2_ESM.pdf-222-HLA-A

Paper: PMC11148097 (part 1 of 2)
